Paper: PMC7236479
Gene lists read by software from the paper's tables and supplementary files (Rummagene). Names were converted to human gene symbols, whatever the organism studied; row order is not kept.

Column: 13052_2020_830_MOESM4_ESM.docx-0-Abbreviation
Caption: activity and channel regulator activity. GO analysis indicated that those proteins (Supplemental Materials Table **3**)  Additional file 4: Table S3. KEGG Pathway of proteins
Genes (6): F13A1 AMBP FBLN1 CFHR4 GPX3 PROC
